Paper: PMC8216591
Gene lists read by software from the paper's tables and supplementary files (Rummagene). Names were converted to human gene symbols, whatever the organism studied; row order is not kept.

Column: 439_2021_2305_MOESM1_ESM.docx-0-Gene_Symbol
Caption: Supplementary file1 (DOCX 747 kb)
Genes (9): CXCR6, CCR5, CCR3, CCR1, CCR9, CCR2, FYCO1, XCR1, CCRL2

Column: 439_2021_2305_MOESM1_ESM.docx-1-Gene_symbol
Caption: Supplementary file1 (DOCX 747 kb)
Genes (10): FYCO1, CCR2, CCR9, CCR1, CCR5, LZTFL1, CXCR6, XCR1, CCR3, CCRL2

Column: 439_2021_2305_MOESM1_ESM.docx-2-Gene
Caption: Supplementary file1 (DOCX 747 kb)
Genes (6): XCR1, CCR1, CCRL2, CCR5, CCR9, CXCR6

Column: 439_2021_2305_MOESM1_ESM.docx-5-Transcription_factor
Caption: Supplementary file1 (DOCX 747 kb)
Genes (45): ETS1, BCL6, FOS, TWIST2, STAT1, PPARG, AR, WT1, EGR1, SIRT1, ATF4, CEBPB, RFX5, TP53, SP3, MYCN, HSF1, HDAC1, NFKB1, BRCA1, RELA, DNMT1, JUN, SP1, STAT3, RUNX3, CREB1, NR3C1, ATM, USF2, HIF1A, CREM, SPI1, TFAP2A, USF1, XBP1, ESR1, RUNX1, IRF1, EP300, E2F1, TWIST1, CIITA, YY1, MYC
